Paper: PMC11903091
Gene lists read by software from the paper's tables and supplementary files (Rummagene). Names were converted to human gene symbols, whatever the organism studied; row order is not kept.

Column: sfae431.nxml-Table_1-Nearest_gene
Genes (9): RGS14 CASR CYP2R1 GC ABO RSPH14 CLDN14 SULT2A1 CYP24A1
